Gene lists read by software from the paper's tables and supplementary files (Rummagene). Names were converted to human gene symbols, whatever the organism studied; row order is not kept.

Genes (5): TNF, CASP3, SRC, ESR1, AKT1
Column: medi-104-e45369.nxml-Table_1-Target

Genes (187): PGR, PDE6C, CACNA1F, SCN5A, HDAC2, ADORA2A, GOT1, AKR1C2, HBB, CACNA2D1, SCN2B, SRC, GABRG3, NFKB1, NR1I3, IL4I1, CTSC, ADRA2A, CACNA1I, ADRA1B, DRD5, PIK3CA, ITPR3, HTR1B, RARB, PPARG, HSD17B2, KYAT1, CHRNA4, SELP, HTR1A, ITGAL, GRIN2B, GABRD, TLR4, SDSL, GAD1, SCN10A, AKR1C1, CYP27B1, KCNN4, HTR2A, MAPK1, CACNA2D3, PDE4D, CACNA1H, GOT2, PRKCB, CHRNA2, PDE8B, RORA, HTR1D, SLC22A8, EGLN1, AKT1, DRD2, ATP1A4, CHRM1, ACHE, BCAT2, GABRG1, ODC1, CTH, NR3C1, CYP3A4, GADL1, CACNA1A, CYP1A2, TNFSF11, ANXA1, ADORA3, HTR7, FEN1, CHRM2, NFE2L2, RXRG, ARRB2, CACNA2D2, ESR1, CHUK, VDR, HDC, DRD1, CACNG3, GRIA3, PTGS2, MGAM, HTR1E, RXRA, ESRRG, CACNA1D, HTR6, NOS2, SCN3A, HTR1F, RARA, GPER1, GABRA4, NR3C2, PPARA, OAT, PDE7B, CP, IMPA2, CASR, GLDC, SCN11A, FGFR2, AGXT, ADRA1D, GSK3B, SCN8A, CYP19A1, AGXT2, NR1I2, HMOX1, AR, SLC6A4, KCNJ11, PIK3CD, ADORA2B, ALAS2, HDAC8, CASP3, HTR2B, CTSS, PTGS1, PDE1B, ATP1B1, CACNA1B, ADRA2B, PDE11A, SGPL1, SLC6A2, CYP2C19, FXYD2, DRD4, SCN2A, PDCD6, CACNA1S, TNF, GABRB2, PDE4C, CYP2C9, CACNA1C, GABRQ, GABRA2, HCAR2, CACNA1G, GFAP, RARG, TOP1, CYP1A1, DRD3, PDE3A, BCAT1, TAT, GABRA3, MAPK3, SCN9A, SDS, CACNA2D4, HMGCR, RAC1, ESR2, TLR2, SLC6A3, PYGM, BCHE, CYP2D6, TFRC, SDHA, SLCO1B3, ADRA2C, CACNA1E, SIGMAR1, GRIN3A, APRT, SCN4B, ADRB1, CALCA, GABRA6, EPHB2, ALOX5, ADRA1A, HTR2C, CHRM5
Column: medi-104-e45369-s001.xlsx-Supplemental_Digital_Content_01-Targets_of_Sanghuang

Genes (157): PDE4D, DRD3, HTR1B, GAD1, MAPK1, HTR1A, RARA, HCAR2, PDE3A, ANXA1, PDE6C, GABRA4, CYP1A2, PDE8B, DRD5, CACNA1C, SCN2B, RARB, GABRD, MAPK3, AR, SRC, HDAC2, SCN9A, ADORA3, CACNA1A, SELP, SIGMAR1, HTR2C, CACNA1G, CTH, CHUK, NOS2, PTGS1, HBB, CHRM2, SLCO1B3, CACNA1E, APRT, ADRA1B, CACNA1D, HTR2B, KCNJ11, GRIA3, GFAP, PIK3CD, BCAT1, CYP2D6, ACHE, CHRM1, SCN4B, CYP2C19, AKT1, GRIN3A, PPARG, SLC6A2, PRKCB, ESR1, KCNN4, ATP1B1, HMOX1, CYP2C9, FXYD2, NR1I2, GOT1, SGPL1, TAT, GLDC, ATP1A4, PYGM, CACNA1F, CTSS, FEN1, CACNA1S, GABRG3, ADRA1D, NFKB1, CYP19A1, DRD1, ADRB1, AGXT2, RARG, CYP3A4, PDE4C, DRD4, ADRA2B, NR1I3, VDR, PGR, CYP27B1, FGFR2, ALOX5, SLC6A3, ADRA1A, TOP1, HTR2A, HTR1D, TNF, PTGS2, CYP1A1, RORA, TLR2, CALCA, TNFSF11, PDE11A, GRIN2B, SDHA, AGXT, HDC, ITGAL, SLC6A4, CACNA2D1, PIK3CA, CACNA2D3, RXRA, HDAC8, GPER1, SCN10A, MGAM, SCN5A, RAC1, BCHE, CACNA1B, TFRC, HTR6, ARRB2, CTSC, GOT2, HSD17B2, RXRG, ESRRG, ADRA2C, BCAT2, SCN11A, DRD2, PPARA, ADORA2A, TLR4, CACNA1H, NFE2L2, SDS, CASR, CP, ESR2, OAT, GSK3B, NR3C1, HMGCR, ALAS2, EPHB2, ADRA2A, CASP3, NR3C2, ADORA2B, ODC1, GABRA2, ITPR3
Column: medi-104-e45369-s001.xlsx-Supplemental_Digital_Content_01-Intersection_Targets

Genes (58): SLC6A4, RXRA, NR1I2, PIK3CA, PPARG, CACNA1A, CYP19A1, DRD2, ESR1, AR, HTR2C, ESR2, GOT2, CYP2C19, CACNA2D1, ACHE, CACNA1H, TLR2, TNF, PDE4D, NFKB1, SLC6A2, CYP3A4, MAPK3, HMOX1, CASP3, CACNA1G, PTGS2, GFAP, ARRB2, CACNA1F, PRKCB, HTR1A, NFE2L2, PGR, CACNA1D, HDAC2, CYP2D6, MAPK1, PPARA, SRC, SLC6A3, CACNA1C, HMGCR, TNFSF11, GRIN2B, HTR2A, CYP27B1, CYP1A1, PTGS1, GSK3B, DRD1, NR3C1, AKT1, GAD1, TLR4, CYP1A2, CACNA1B
Column: medi-104-e45369-s001.xlsx-Supplemental_Digital_Content_02-name; medi-104-e45369-s001.xlsx-Supplemental_Digital_Content_02-shared_name

Paper: PMC12558310
